Paper: PMC10818086
Source: Rummagene, which extracts columns of genes from supplementary tables. Genes are given as human symbols even where the study used another organism, and not in the table's order.

Column: main.nxml-Table_I-Gene_symbol; mmc7.xlsx-Supplementary_Table_6-Unnamed_0
Genes (24): TNFRSF11A DOCK8 CR2 IRF2BP2 MSH5 OR10X1 PIK3R1 PTEN PLCG2 ATP6AP1 TNFRSF4 SLC25A5 FCGR2A IKZF1 SH3KBP1 ARHGEF1 MSH2 LRBA PMS2 PIK3CD CLEC16A TNFSF11 KMT2C CD84

Column: main.nxml-Table_II-Gene_A
Genes (9): IRF2BP2 CR2 SH3KBP1 OR10X1 ATP6AP1 KMT2C PTEN DOCK8 CD84

Column: main.nxml-Table_II-Gene_B
Genes (15): MOGS SLC25A5 LRBA SH3KBP1 CD84 PRKCD FCGR2A PIK3R1 IRF2BP2 OR10X1 PLCG2 ARHGEF1 TNFRSF4 ATP6AP1 IKZF1

Column: mmc5.xlsx-Supplementary_Table_4-Supplementary_Table_4
Genes (43): ICOSLG TNFSF13 MS4A1 MSH2 PMS2 PLCG2 NFKB1 NFKB2 IRF2BP2 CR2 MOGS LRBA SH3KBP1 KMT2C IL10RA ATP6AP1 MSH5 OR10X1 CLEC16A PRKCD ARHGEF1 STXBP2 TNFRSF1A CD27 CTLA4 PIK3R1 TNFRSF11A VAV1 TNFSF12 IKZF1 PTEN CD84 ICOS TNFRSF13B DOCK8 CD81 NOD2 FCGR2A PIK3CD TNFSF11 STAT3 SEC61A1 TRNT1

Column: mmc5.xlsx-Supplementary_Table_4-Unnamed_1
Genes (49): TNFRSF13B RAC2 TNFRSF4 LRBA CD81 MSH5 TNFSF11 ICOS PLCG2 IL10RA PIK3CD TNFSF13 NFKB2 PMS2 ARHGEF1 MS4A1 CR2 IRF2BP2 SLC25A5 PRKCD NFKB1 ATP6AP1 CD19 CTLA4 STAT3 PTEN NOD2 ACOT4 STXBP2 TNFRSF1A OR10X1 TNFSF12 ICOSLG PIK3R1 FCGR2A IKZF1 DOCK8 SEC61A1 TNFRSF11A TRNT1 CD27 VAV1 CLEC16A MAPK8 CD84 MSH2 MOGS SH3KBP1 TNFRSF13C

Column: mmc8.xlsx-Supplementary_Table_7-Supplementary_Table_7
Genes (13): ACOT4 TNFRSF13C FCGR2A IRF2BP2 CD84 CD27 CD19 TNFRSF11A OR10X1 TNFSF12 NFKB2 MSH2 CLEC16A
